Gene lists read by software from the paper's tables and supplementary files (Rummagene). Names were converted to human gene symbols, whatever the organism studied; row order is not kept.

Genes (1977): A2ML1, AACS, AASS, ABAT, ABCA1, ABCA12, ABCA13, ABCA8, ABCB5, ABCB9, ABCC12, ABHD15, ABHD5, ABRAXAS1, ABTB3, ACOT12, ACOX2, ACOXL, ACSF3, ACSM3, ACSM4, ACSM5, ACSS3, ACTA1, ACTL6B, ACTL8, ACTN2, ACTR3B, ACYP2, ADA, ADAM12, ADAM22, ADAMTS12, ADAMTS15, ADAMTS16, ADAMTS17, ADAMTS20, ADAMTS3, ADAMTS8, ADAMTSL1, ADAMTSL3, ADCY2, ADCY5, ADGRA1, ADGRB3, ADGRE5, ADH1A, ADORA2A, ADRA1A, ADTRP, AEBP2, AFF2, AFG1L, AFG2A, AGAP1, AGBL4, AGL, AGMO, AGPAT4, AGPAT5, AHCTF1, AHCYL1, AIF1L, AIG1, AJAP1, AK4, AKAIN1, AKAP6, AKAP9, AKT3, ALCAM, ALDH1A2, ALDH1L1, ALG8, ALK, AMDHD1, AMMECR1, AMOT, AMPH, ANAPC5, ANGEL2, ANGPT1, ANK1, ANKFN1, ANKHD1, ANKRD26, ANKRD30A, ANKRD31, ANKRD34C, ANKRD44, ANKRD52, ANKS1B, ANKZF1, ANO1, ANO2, ANO3, ANO4, ANO6, ANXA9, AOC1, AOPEP, AP2A2, AP3B2, AP4E1, AP4S1, APBA3, APEX2, APLNR, APOL3, APOO, ARAP2, ARB2A, ARG1, ARHGAP10, ARHGAP15, ARHGAP19, ARHGAP24, ARHGAP25, ARHGAP30, ARHGAP31, ARHGAP44, ARHGAP5, ARHGAP8, ARHGAP9, ARHGEF17, ARHGEF2, ARHGEF26, ARHGEF33, ARHGEF5, ARID1B, ARL1, ARL15, ARL4D, ARMCX5, ARPC4-TTLL3, ARRB1, ARSB, ARSF, ARSI, ARSJ, ASB2, ASB5, ASCC3, ASIC2, ASPHD2, ASTN1, ASTN2, ASXL3, ATAD2, ATAD2B, ATG10, ATM, ATOH8, ATP10A, ATP12A, ATP13A4, ATP1A4, ATP5MC2, ATP6V0E1, ATP6V1F, ATP6V1H, ATP8A2, ATP8B4, ATP9A, ATRN, ATXN1, ATXN3, ATXN7L3, AUTS2, B3GAT2, B3GLCT, B4GALT5, B4GALT6, BAALC, BABAM2, BACE2, BAMBI, BARX1, BARX2, BAZ2B, BBS9, BBX, BCAS1, BCAS3, BCAT1, BCKDHB, BCL11B, BCL2, BCL9, BCO1, BCR, BIN3, BLTP1, BLVRA, BMP6, BMPR1B, BPHL, BPI, BPTF, BRCA2, BRINP1, BRINP3, BRMS1L, BSN, BSX, BTBD1, BTBD10, BTBD16, BTNL8, BUB1, C10orf90, C11orf87, C12orf42, C12orf56, C14orf119, C19orf18, C1QTNF7, C1orf198, C1orf21, C20orf203, C4BPA, C5AR1, C5orf22, C6, C6orf118, C6orf58, C9orf85, CA3, CAB39, CACHD1, CACNA1A, CACNA1C, CACNA2D1, CACNA2D2, CACNA2D3, CACNB3, CACNG5, CADM1, CADM2, CADPS2, CALCB, CALCR, CALHM4, CALN1, CAMK4, CAMSAP3, CAND1, CAPN11, CAPS2, CASS4, CAST, CATSPERT, CAV2, CBFA2T2, CBFA2T3, CBLB, CBLL1, CC2D1A, CC2D2B, CCBE1, CCDC146, CCDC152, CCDC158, CCDC167, CCDC169-SOHLH2, CCDC178, CCDC180, CCDC191, CCDC194, CCDC198, CCDC3, CCDC59, CCDC60, CCDC73, CCDC85A, CCDC86, CCDC91, CCL25, CCM2L, CCN4, CCND2, CCNJL, CCNY, CCSER1, CCT7, CD163L1, CD247, CD300LB, CD320, CD47, CD84, CDA, CDC25C, CDC42BPG, CDC42SE2, CDH10, CDH12, CDH13, CDH17, CDH18, CDH23, CDH4, CDH6, CDH9, CDIN1, CDK13, CDK14, CDK18, CDK19, CDKAL1, CDYL, CECR2, CELA3A, CELF2, CELSR3, CEMIP, CENPO, CEP112, CEP128, CEP170, CEP85L, CERS3, CFAP221, CFAP299, CFAP410, CFAP45, CFAP91, CFH, CFTR, CGN, CHD9, CHIT1, CHL1, CHM, CHODL, CHRDL1, CHRM3, CHRNA7, CHST9, CHSY3, CIDEA, CITED1, CLASP1, CLASP2, CLCA2, CLDN16, CLIC2, CLIP1, CLK4, CLRN1, CLTC, CLVS1, CMBL, CMKLR2, CNBD1, CNBD2, CNGA1, CNGB3, CNNM2, CNOT10, CNTN1, CNTN4, CNTN5, CNTN6, CNTNAP2, CNTNAP3, CNTNAP3B, CNTNAP5, COA1, COBL, COCH, COL14A1, COL15A1, COL19A1, COL21A1, COL22A1, COL25A1, COL27A1, COL4A1, COL4A2, COL4A4, COL4A6, COL5A1, COLEC12, COLQ, COMMD10, COMMD9, COP1, CORO2B, CPA6, CPLANE1, CPM, CPNE4, CPNE7, CPNE8, CPOX, CPT1A, CPVL, CR1L, CRCP, CRISP1, CRPPA, CRTC2, CRYBB1, CRYL1, CSMD1, CSMD2, CSMD3, CSNK1G3, CSPP1, CSRNP3, CTBP2, CTDSPL2, CTH, CTIF, CTNNA1, CTNNA2, CTNNA3, CTNNBL1, CTNND2, CTSH, CTSS, CTTNBP2, CUL5, CUX1, CWC22, CWF19L2, CXCL10, CYP11B2, CYP19A1, CYP2C18, CYP3A43, CYP7B1, CYSLTR1, DAB1, DACH2, DAOA, DAZAP1, DBNL, DCAF4L2, DCBLD2, DCC, DCDC1, DCHS2, DCLK1, DDAH1, DDC, DDHD1, DDIAS, DDIT4L, DDO, DDR2, DDX24, DDX31, DDX41, DDX60L, DECR2, DEFB107A, DEFB131B, DENND2A, DENND3, DEPTOR, DERA, DGCR2, DGKB, DGKH, DHRS7C, DHTKD1, DHX29, DHX30, DHX38, DIAPH2, DIMT1, DIP2B, DIP2C, DIPK2A, DIS3, DIS3L2, DKK2, DKKL1, DLC1, DLEU7, DLG2, DLG4, DLGAP1, DLGAP4, DLX3, DMD, DNAH11, DNAH14, DNAH17, DNAH3, DNAH5, DNAH6, DNAH7, DNAH9, DNAJC10, DNAL1, DNMT3B, DOCK2, DOCK9, DOK5, DOK6, DOP1B, DPF3, DPP10, DPP6, DPP7, DPPA2, DPPA4, DPYS, DPYSL3, DPYSL4, DRC9, DRICH1, DSCAM, DTNA, DUSP9, DYM, DYNC1I2, DZIP1L, EBAG9, EBF1, ECHDC3, ECPAS, EDEM2, EDIL3, EEF1A1, EEPD1, EFCAB3, EFCAB5, EFCAB6, EFR3B, EGFLAM, EGLN3, EHMT1, EIF2AK2, EIF2S3B, EIF3E, EIF4E3, EIF4G3, ELAPOR2, ELMO1, ELOVL7, ELP2, EMILIN3, EML4, EMSY, ENOX1, ENPEP, ENPP3, ENTHD1, ENTPD5, ENTPD7, ENTREP2, EPB41L1, EPB41L3, EPHA3, EPHA5, EPHA6, EPHA7, EPHA8, EPHB1, EPHX2, EPM2A, ERBB4, ERC1, ERC2, ERCC6L, ERG, ERH, ERI3, ERN2, ESRRG, ETNK1, ETV6, EVC2, EVI5, EVL, EXOC2, EXOC3, EXOC6B, EXOSC6, EXT1, EYA2, EYS, EZR, F10, F13A1, FAABTP, FADS2, FAF1, FAH, FAM117B, FAM135A, FAM135B, FAM13A, FAM13C, FAM149B1, FAM151B, FAM162A, FAM169A, FAM171A1, FAM171B, FAM174B, FAM177A1, FAM184A, FAM184B, FAM20A, FAM227B, FAM53B, FAM81A, FANCI, FAR2, FARP1, FARS2, FAT2, FAT3, FAT4, FBN1, FBN2, FBP1, FBP2, FBXL13, FBXL17, FBXL7, FBXO16, FBXW7, FCGR2B, FCMR, FCN2, FDXR, FER, FER1L6, FERRY3, FGD1, FGF12, FGF13, FGF14, FGF6, FHIT, FHL1, FHOD3, FIGLA, FILIP1, FILIP1L, FIP1L1, FIRRM, FIS1, FKBP6, FNBP1L, FNDC1, FNDC3A, FOCAD, FOLR3, FOXA1, FOXD4L5, FOXN3, FOXO1, FOXRED2, FREM2, FRMD4B, FRMD5, FRMD6, FRS2, FRY, FSCB, FSTL4, FSTL5, FTO, FUT8, FYTTD1, G6PD, GAB2, GAB3, GABBR2, GABRA5, GABRB2, GABRB3, GABRG1, GABRG2, GABRG3, GALNT17, GALNT8, GALNTL6, GARIN2, GAS6, GAS7, GATB, GDA, GFOD1, GFOD2, GFRA1, GHR, GLI2, GLIPR1L1, GLIPR1L2, GLIS1, GLP1R, GLRA3, GLRB, GLYATL1B, GNA11, GNAL, GNAO1, GNAQ, GNG11, GNGT1, GNPDA1, GNPDA2, GNPTAB, GOLIM4, GOLPH3L, GOPC, GPC3, GPC5, GPC6, GPN3, GPR139, GPR160, GPR26, GPR83, GPSM2, GRB10, GRB14, GRIA2, GRID2, GRIK1, GRIK2, GRIK3, GRIN2A, GRIN2B, GRIP1, GRM1, GRM3, GRM4, GRM7, GRM8, GRXCR1, GSDMD, GSK3B, GSTM5, GTF2F2, GTF3C1, GTF3C6, GTPBP10, GXYLT1, H3-3A, H6PD, HACL1, HAGH, HAX1, HCN1, HCRTR1, HDAC7, HDAC9, HDDC2, HECTD1, HECTD4, HECW1, HECW2, HELZ, HEPACAM2, HEXB, HGD, HHAT, HIBADH, HIBCH, HIVEP3, HLA-DRB1, HMCN1, HMG20A, HMGA1, HMGN1, HMGN5, HNF4G, HOMER2, HOOK2, HORMAD1, HPSE2, HRH4, HRNR, HS3ST2, HS3ST4, HS6ST1, HS6ST3, HSD17B11, HSD17B3, HSD3B1, HSPA14, HTR2C, HTR4, HUNK, HVCN1, IDNK, IER3IP1, IGFBP2, IGSF11, IGSF21, IL16, IL17RE, IL1R1, IL1RAP, IL1RAPL1, IL1RAPL2, ILDR1, IMMP2L, IMPA1, INMT, INPP4B, INPP5A, INSYN2A, INSYN2B, INTS3, INVS, IPPK, IQCB1, IQCM, IQGAP2, IQSEC3, IREB2, ISG20, ITGA4, ITGB5, ITGBL1, ITIH1, ITPR1, ITPR2, ITPRID1, ITSN2, IVD, JADE3, JAKMIP1, JAM2, JAZF1, JPH2, JPT1, JPT2, JTB, KALRN, KATNAL1, KCNA1, KCNAB2, KCNC2, KCND2, KCNE3, KCNF1, KCNH1, KCNH5, KCNH8, KCNIP1, KCNIP4, KCNJ14, KCNJ3, KCNK1, KCNK10, KCNK13, KCNQ3, KCNS3, KCTD16, KCTD8, KDM7A, KHDRBS2, KIAA0319L, KIAA0825, KIAA1143, KIF13A, KIF15, KIF19, KIF1B, KIF26B, KIF5A, KIF9, KIFC3, KIRREL3, KIT, KLHL1, KLHL28, KLHL32, KLHL36, KLKB1, KMT2C, KREMEN1, KRT1, KRT40, KRT6B, KRT77, KRT82, KRTAP13-3, KSR1, KSR2, L3MBTL4, LAMA1, LAMA2, LAMA3, LARGE1, LARP4B, LATS2, LCE1A, LCE1B, LCE2A, LCE2B, LCE3B, LCE6A, LCN12, LCN9, LCP1, LCP2, LDAH, LDB2, LELP1, LEMD3, LEPR, LGR5, LGSN, LHFPL3, LHFPL5, LIMCH1, LIMK2, LIN28B, LIN7A, LINGO2, LIPC, LIPI, LIPN, LMF1, LMTK1, LMX1A, LNP1, LNPK, LOC107986837, LOC400499, LOXL2, LPAR1, LPIN3, LPO, LPP, LRBA, LRFN2, LRIG3, LRMDA, LRP1, LRP1B, LRRC27, LRRC4C, LRRC66, LRRC69, LRRC7, LRRC8D, LRRC9, LRRK2, LRRN4, LRRTM4, LSAMP, LSM14B, LSR, LTBP1, LTV1, LUZP2, LY96, LYPD6B, MAB21L3, MACROD2, MAGEB10, MAGEE1, MAGEL2, MAGI1, MAGI2, MAGI3, MAML1, MAMLD1, MAP3K7, MAP4K1, MAPK10, MAPK9, MARCHF1, MAST4, MBD5, MBOAT2, MCC, MCCC2, MCM7, MCM9, MCRIP1, MCUB, MDFIC, MDGA2, MED29, MEGF11, MEGF8, MEI1, MEIS1, MELK, MEOX2, MERTK, METTL16, METTL25, MGAM2, MGAT4C, MGAT5, MGAT5B, MGLL, MGMT, MIA2, MICAL1, MICALL1, MICU1, MID1, MINDY1, MINDY4, MINK1, MIPOL1, MITF, MKRN3, MLLT1, MMACHC, MMP16, MND1, MPDZ, MRAS, MROH2A, MROH9, MRPS18C, MRPS22, MRTFB, MSH3, MSR1, MTCH2, MTERF1, MTFMT, MTMR12, MTNR1B, MTRF1, MTUS2, MUC16, MUC19, MUC20, MUCL1, MXRA8, MYCT1, MYH11, MYH16, MYH4, MYH7B, MYLK, MYO10, MYO16, MYO18A, MYO18B, MYO1D, MYO1F, MYO3A, MYO3B, MYO5B, MYO9A, MYOF, MYPN, MYRFL, MYT1L, NAA60, NAALADL2, NAIP, NALCN, NALF1, NAV1, NAV2, NBAS, NBEA, NBEAL2, NCALD, NCAM2, NCF2, NCKAP5, NCOA1, NCOA2, NDST3, NDUFA13, NDUFAF6, NDUFB9, NDUFC2-KCTD14, NEB, NECAB1, NECTIN3, NEGR1, NEK10, NEK11, NELL1, NELL2, NEUROD1, NEUROD4, NEXMIF, NF2, NFAT5, NFATC2, NFIA, NFIC, NGEF, NHSL1, NID1, NIM1K, NIPA2, NIPBL, NKAIN2, NKAIN3, NKD1, NKX2-5, NLGN1, NLGN4X, NLRP3, NME8, NMNAT2, NMRK1, NMUR2, NNMT, NOG, NOL10, NOX4, NPAS3, NPAT, NPFFR2, NPHP3, NPIPA5, NPIPB15, NPTN, NPW, NR1I3, NR4A3, NRARP, NRCAM, NREP, NRG3, NRXN1, NRXN2, NRXN3, NT5C3A, NT5DC1, NTF3, NTM, NTMT1, NTMT2, NTNG2, NUBP2, NUBPL, NUDT9, NXPH4, NYNRIN, OBSCN, ODAD2, OLA1, OLFM2, OLFM3, OLIG2, OPA3, OPCML, OR10AD1, OR10G4, OR4C13, OR4C6, OR4K1, OR51E2, OR51S1, OR51V1, OR56A3, OR5AU1, OR6K6, ORC5, OSBPL6, OSGIN2, OSTN, OTOP1, OTUD5, OTUD7A, OTX1, OXCT1, OXR1, P2RX1, PACRG, PACS2, PADI4, PAFAH1B1, PAK5, PALM2AKAP2, PALMD, PAM, PAPPA, PAPPA2, PAQR8, PARD3, PARD3B, PARD6B, PARP15, PATJ, PC, PCBP3, PCDH11X, PCDH15, PCDH9, PCDHA1, PCDHAC2, PCGF3, PCGF6, PCLO, PCNA, PCNX2, PCSK1, PDE10A, PDE11A, PDE1A, PDE1C, PDE4A, PDE4D, PDE4DIP, PDE9A, PDGFA, PDGFD, PDK1, PDZD2, PDZD8, PDZRN4, PEBP4, PELI2, PEMT, PEX26, PEX39, PFAS, PGLYRP3, PGLYRP4, PHACTR1, PHACTR2, PHACTR3, PHF11, PHF20, PHF21A, PHF21B, PHKB, PHKG2, PHLDB3, PHLPP1, PIBF1, PID1, PIEZO2, PIGL, PIGN, PIGQ, PIGX, PIK3C2G, PIK3CB, PIK3R4, PIP5K1A, PITPNC1, PKN1, PLA2G4C, PLAAT4, PLAT, PLB1, PLCB1, PLCB2, PLCE1, PLCL1, PLCXD3, PLEKHA3, PLEKHA7, PLEKHA8, PLEKHG4B, PLPPR1, PLPPR4, PLXDC2, PLXNA3, PLXNB1, PMF1-BGLAP, PMFBP1, PML, PNLIP, PNMA6F, PNPLA2, PNPLA6, POFUT2, POLD3, POLR2B, POLR2C, POLR2J2, POLR3E, POPDC3, POSTN, POU2F2, POU6F2, PPARG, PPFIA1, PPFIA2, PPFIBP1, PPFIBP2, PPIB, PPIE, PPM1A, PPM1B, PPM1D, PPM1E, PPM1H, PPP1R12A, PPP1R12B, PPP1R21, PPP2R2A, PPP2R2C, PPP2R5E, PPP4R4, PPP6C, PRAMEF1, PRAMEF11, PRDM5, PRDM6, PRDM9, PREX1, PREX2, PRICKLE1, PRICKLE2, PRIM2, PRKCA, PRKCB, PRKCE, PRKD1, PRKG1, PRKN, PRLR, PRMT8, PRMT9, PRP4K, PRR4, PRR5L, PRSS35, PRTG, PSD3, PSEN1, PSMA1, PSMD5, PSPC1, PTCD2, PTGER3, PTH2R, PTK2, PTMS, PTP4A1, PTPN9, PTPRD, PTPRK, PTPRM, PTPRN2, PTPRQ, PTPRR, PTPRT, PTPRZ1, PURG, PUS10, PXDNL, PYGM, PYGO1, PYHIN1, PZP, QRFPR, QTGAL, R3HDM2, RAB28, RAB38, RAB3GAP2, RAB40C, RABGAP1L, RABL2B, RAD23B, RAD51B, RAD52, RAD54L2, RAI14, RALGAPA1, RALGPS1, RALYL, RANBP17, RARB, RARS1, RASA2, RASA3, RASGEF1C, RASGRP3, RAVER2, RB1, RBBP7, RBFOX1, RBFOX3, RBM19, RBM42, RBPJL, RC3H2, RCL1, RCN1, RDH11, REEP1, REG1B, RELCH, RELL1, RELN, RERE, RERGL, REV3L, RFX3, RFX4, RGCC, RGMA, RGPD2, RGS13, RGS21, RGS22, RGS6, RGS7, RHPN2, RIMS2, RIN3, RIOX2, RIT2, RMI2, RNASE11, RNF121, RNF122, RNF13, RNF130, RNF150, RNF180, RNF19A, RNF213, RNF220, RNF43, ROBO1, ROBO2, ROBO3, ROCK2, ROR2, RORA, RORB, RPH3AL, RPL39L, RPN1, RPS6KA1, RPS6KA2, RPTOR, RRBP1, RRM1, RSPH3, RSPH9, RSPO2, RSPO3, RSRC1, RUBCNL, RUFY3, RUNDC3B, RUNX1, RUNX3, RUVBL2, RYR2, RYR3, SAA2, SACS, SALL3, SAMD3, SAMD4A, SAMD9L, SAMHD1, SASH1, SAXO1, SAXO2, SAXO6, SBF2, SCAF4, SCGB1C1, SCIN, SCN3B, SCN5A, SCRN1, SCUBE1, SDHC, SDK1, SEC23A, SECISBP2L, SEM1, SEMA3A, SEMA3D, SEMA3E, SEMA5A, SEMA6D, SEPTIN10, SEPTIN11, SEPTIN14, SERINC5, SERPINA11, SERPINA6, SERPINA9, SERPINB11, SETD7, SEZ6, SEZ6L, SFI1, SGCD, SGCZ, SGK3, SGMS1, SGO2, SH3GL1, SH3GL2, SH3GL3, SH3RF3, SHANK2, SHISA6, SHISA7, SHPRH, SIGLEC11, SIGLEC16, SIL1, SIPA1L1, SKAP1, SLAMF8, SLAMF9, SLC10A7, SLC12A5, SLC13A3, SLC15A5, SLC16A1, SLC16A10, SLC17A3, SLC17A5, SLC17A6, SLC1A3, SLC20A1, SLC22A10, SLC22A13, SLC22A14, SLC22A15, SLC22A23, SLC22A6, SLC23A2, SLC24A2, SLC24A4, SLC25A21, SLC25A26, SLC26A4, SLC26A7, SLC27A2, SLC27A4, SLC27A6, SLC29A1, SLC29A4, SLC2A10, SLC2A13, SLC2A9, SLC30A1, SLC30A10, SLC30A9, SLC32A1, SLC35B3, SLC35F3, SLC35F4, SLC36A1, SLC41A3, SLC43A2, SLC4A4, SLC4A8, SLC5A4, SLC61A1, SLC7A7, SLC8A1, SLC9A1, SLC9A3, SLC9A6, SLC9A9, SLC9B1, SLC9C1, SLCO1A2, SLCO1B3, SLCO1B3-SLCO1B7, SLCO1C1, SLCO6A1, SLIT1, SLIT2, SLIT3, SMAD3, SMAP1, SMARCAL1, SMARCC2, SMC1B, SMC2, SMC6, SMCO4, SMIM14, SMIM17, SMIM43, SMOC2, SMOX, SMR3A, SMYD1, SMYD3, SNRNP27, SNRPN, SNTG1, SNTG2, SNX24, SNX27, SNX29, SNX30, SNX5, SOBP, SOCS6, SORCS1, SORCS3, SOX5, SOX6, SP4, SP8, SPAG1, SPAG16, SPATA1, SPATA13, SPATA22, SPATA31F3, SPATA6, SPATS2L, SPDYA, SPECC1, SPEF2, SPHKAP, SPIDR, SPINK5, SPMIP2, SPMIP7, SPOCK1, SPOCK3, SPOUT1, SPPL2C, SPRR2A, SPRR3, SPSB4, SPTAN1, SPTBN1, SRGAP1, SRGAP2B, SRGAP3, SRPK1, SRRM4, SS18, SSBP2, SSPN, SSTR1, SSTR2, ST18, ST8SIA1, ST8SIA5, STAB2, STAG1, STARD13, STAU1, STAU2, STEAP1B, STIM1, STIM2, STK26, STK3, STK32B, STK39, STMN2, STON1-GTF2A1L, STON2, STPG2, STRBP, STX17, STXBP5L, STXBP6, SUB1, SUCLG2, SUGCT, SULF1, SULT1E1, SUMF1, SV2B, SV2C, SVIL, SWT1, SYCP2, SYN2, SYN3, SYNDIG1, SYNDIG1L, SYNE1, SYNE2, SYNJ1, SYNPR, SYT16, SYTL4, TAAR5, TAB3, TACR3, TAF4, TAFA1, TAFA2, TAFA5, TANC1, TANC2, TANGO2, TASP1, TBC1D19, TBC1D22A, TBC1D32, TBC1D5, TBCK, TBL1X, TBL1XR1, TBX18, TBX5, TC2N, TCF15, TCF3, TCF4, TCF7L2, TCP10L, TDRD10, TDRD5, TEAD1, TEC, TECPR2, TENM1, TENM2, TENM4, TENT5A, TERT, TESPA1, TEX101, TEX36, TEX55, TF, TFEC, TGFA, TGFB3, TGIF2, TGIF2LX, THEMIS, THRB, THSD4, THSD7A, THSD7B, TIAM1, TIAM2, TIE1, TIMD4, TIMP2, TJP1, TK1, TLL1, TM4SF20, TMEFF2, TMEM108, TMEM116, TMEM117, TMEM132B, TMEM132D, TMEM161A, TMEM163, TMEM164, TMEM178B, TMEM229B, TMEM232, TMEM45A, TMEM74, TMOD2, TMPRSS11D, TMPRSS6, TMT1A, TMTC1, TMTC2, TMX1, TMX4, TNFAIP6, TNFRSF13B, TNFRSF19, TNFRSF1A, TNFSF11, TNIP3, TNR, TNRC18, TOM1, TOX, TOX2, TPH2, TPK1, TPR, TRAF3, TRAF5, TRAPPC10, TRAPPC11, TRAPPC8, TRAPPC9, TRAT1, TRDN, TRHDE, TRIM16, TRIM42, TRIM49, TRIM67, TRIO, TRNT1, TRPC6, TRPM1, TRPM3, TRPM6, TRPM8, TRPS1, TRPV4, TSGA13, TSHR, TSHZ2, TSPAN11, TSPAN2, TSPAN8, TSPEAR, TTC28, TTC33, TTC34, TTC39B, TTC6, TTLL12, TTLL9, TUBA8, TUFT1, TUNAR, TYMS, TYR, TYW1, UBA6, UBAC1, UBE3A, UBN1, UBR1, UBR3, UGGT1, UIMC1, ULK2, ULK4, UMAD1, UNC13B, UNC5C, UNC5D, UNC79, UPP2, UQCC1, URB1, USF3, USH2A, USP17L11, USP26, USP28, USP29, USP32, USP35, USP36, USP37, USP6, UST, UTP15, UTRN, VAV3, VEGFC, VKORC1, VPS13B, VPS13C, VPS13D, VPS35L, VPS54, VSTM2L, VWA2, VWA3A, VWA5A, VWC2, VWF, WARS1, WASF1, WASF3, WBP2, WDR25, WDR27, WDR35, WDR7, WDR70, WDR93, WDTC1, WFDC10B, WFDC11, WHRN, WIPF3, WNK1, WNT3A, WSCD1, WSCD2, WWOX, WWP1, WWP2, XIRP2, XKR4, XKR9, XPOT, XXYLT1, XYLT1, YEATS4, YJU2B, YPEL2, YTHDC2, YWHAZ, ZBTB16, ZBTB20, ZBTB35, ZC3H3, ZC3H7B, ZCWPW2, ZDHHC20, ZDHHC22, ZDHHC8, ZFAT, ZFHX3, ZFHX4, ZFP64, ZFPM2, ZFR, ZFYVE16, ZHX1, ZHX2, ZKSCAN7, ZMYM1, ZMYND8, ZNF148, ZNF169, ZNF257, ZNF263, ZNF273, ZNF280D, ZNF354C, ZNF385D, ZNF407, ZNF443, ZNF454, ZNF462, ZNF471, ZNF493, ZNF521, ZNF541, ZNF559, ZNF565, ZNF608, ZNF613, ZNF618, ZNF624, ZNF667, ZNF674, ZNF684, ZNF705G, ZNF706, ZNF716, ZNF730, ZNF766, ZNF777, ZNF799, ZNF804B, ZNF850, ZNF878, ZNG1A, ZNG1B, ZNG1C, ZP4, ZPBP, ZRANB3, ZSCAN18, ZSCAN22, ZSCAN29, ZSCAN5A, ZSWIM6, ZSWIM9, ZZEF1
Column: 41419_2025_7601_MOESM9_ESM.xlsx-H3122-AR_somatic_filtered_PASS-Unnamed_47

Genes (60): ABCA1, ABRAXAS1, ACTN2, AKAP6, ANK1, ARHGAP30, ARHGAP9, ATXN7L3, C1orf198, CACNA2D2, CBLL1, CELSR3, CEP170, CLCA2, CLTC, DCC, EPPK1, EXOSC6, FAM171B, FAT4, FCGBP, FREM2, KCNJ14, KIFC3, KMT2C, KRT1, LRP1, LRRC9, LRRK2, MAP4K1, MDFIC, MINK1, MRPS18C, MXRA8, NID1, NPIPB15, ODAD2, OLFM2, OR4C6, OR51S1, PEX39, PFAS, PRTG, PSPC1, PYGM, RELCH, RHPN2, ROR2, SAA2, SAXO6, SHISA7, SLAMF9, SLC2A9, STON1-GTF2A1L, TRAPPC10, UBE3A, ZBTB16, ZC3H3, ZNF471, ZNF559
Column: 41419_2025_7601_MOESM11_ESM.xlsx-H3122_AR_Nonsynonymous_mutation-Hugo_Symbol; 41419_2025_7601_MOESM11_ESM.xlsx-H3122_AR_Nonsynonymous_mutation-SYMBOL

Genes (58): ABCA1, ABRAXAS1, ACTN2, AKAP6, ANK1, ARHGAP30, ARHGAP9, ATXN7L3, C1orf198, CACNA2D2, CBLL1, CELSR3, CEP170, CLCA2, CLTC, DCC, EXOSC6, FAM171B, FAT4, FREM2, KCNJ14, KIFC3, KMT2C, KRT1, LRP1, LRRC9, LRRK2, MAP4K1, MDFIC, MINK1, MRPS18C, MXRA8, NID1, NPIPB15, ODAD2, OLFM2, OR4C6, OR51S1, PEX39, PFAS, PRTG, PSPC1, PYGM, RELCH, RHPN2, ROR2, SAA2, SAXO6, SHISA7, SLAMF9, SLC2A9, STON1-GTF2A1L, TRAPPC10, UBE3A, ZBTB16, ZC3H3, ZNF471, ZNF559
Column: 41419_2025_7601_MOESM11_ESM.xlsx-H3122_AR_Nonsynonymous_mutation-Gene

Paper: PMC12000322 (part 2 of 2)
